Paper: PMC12310586
Source: Rummagene, which extracts columns of genes from supplementary tables. Genes are given as human symbols even where the study used another organism, and not in the table's order.

Column: fphar-16-1648294.nxml-TABLE_1-Primer
Genes (6): AKT1, ESR1, HIF1A, IL6, MTOR, SRC

Column: fphar-16-1648294.nxml-TABLE_3-Target
Genes (14): AKT1, BCL2, BCL2L1, CASP3, EGFR, ESR1, IL6, JUN, MTOR, NFKB1, SRC, STAT3, TNF, TP53
